Paper: PMC12721125 (part 65 of 164)
Source: Rummagene, which extracts columns of genes from supplementary tables. Genes are given as human symbols even where the study used another organism, and not in the table's order.

Column: peerj-13-20467-s006.xlsx-c5_go_v2023_2_Hs_symbols-Unnamed_167
Genes (993): SLC26A6, GPHRA, DDB1, CCNE1, CFP, DMRT3, MT-ND4L, CHMP4B, NOTCH2, OVOL1, THOC1, DMRT2, CSNK1E, CD248, CLDN1, SYK, MAPK1, PI4K2A, SCN3B, PSMG2, YTHDF2, CCAR2, BRAF, KAT2A, B3GNT2, OSBP, CHM, PFKM, MYO18A, ERBB2, TCF3, KRT34, NAPSA, PLA2R1, SGIP1, PLA2G4F, SERPINI1, DMRT1, CACNA1C, CTDNEP1, SERPINH1, CPT1C, SPINK13, PTPRD, UBE3A, CD53, FBXO45, PPP1R9A, IGF2, RLN2, CASP8, ZP4, SPP1, MNDA, CEMIP, HNF1B, CFL1, PIGT, TMEM100, SLC18A1, NPM1, HDAC9, P3H1, NCOA1, BSND, CD14, ZNF431, CFAP206, COX4I2, CDS2, CD160, BMP4, SERPINE2, TARDBP, XKR5, DDX3X, GBA1, CCL19, STX1B, CAV3, KIF14, MYRIP, MOB3C, CCL24, MGAT3, MLST8, LGALS2, DAB1, CFAP58, CHIA, MICALL2, CENPK, RPL35, RAB20, CA7, P2RX7, NXNL1, SEMA5A, PTBP1, RHBDF2, RAB11FIP2, TUBGCP6, CARM1, MSRB2, EARS2, FRAT1, HAUS6, FRMD4A, CETN3, SPRY4, FASTKD3, ITGAE, MYLIP, KIT, KCNH5, RLIM, HLA-DRB1, NFIB, XCL1, HS3ST3B1, FFAR2, NRSN1, PPARGC1B, OR2B2, GGCT, KPNA7, CNTLN, SRC, DHX8, ATP10B, DUSP19, HMGA2, PARP12, BMPR2, CDK6, THBS4, EIF4G2, NRXN1, OGG1, DSTYK, CPNE9, C1QTNF3, GMCL2, GLP1R, PRPS2, DDX50, IGF2BP1, NDUFS8, TM6SF2, NSUN6, SOCS2, SRMS, HTR1D, PARP2, WARS2, STAB2, CSPG5, NOD1, SLC30A8, PPP3CA, SSU72L4, JPH1, GPATCH3, SLC1A2, CHMP4C, DOCK1, EFNB2, GREM1, CRLS1, PRDM15, DDRGK1, NUP43, TGFB2, ZNF335, SOX17, SOD1, RYK, CAMK4, RASA3, PPP2CA, ICA1, PRMT7, CYP4A22, CTRC, CEACAM1, FUT7, TMEM107, CLN3, ZFYVE27, TIPRL, CMA1, GABRG2, NFILZ, THUMPD2, DRD3, SOX2, CTSK, LYVE1, RPSA2, SEMA4A, PCSK2, KLF2, SESN1, MARCO, RBPJ, MME, H4C5, STON2, PGR, CAMTA2, KAT5, IL10RA, CFAP184, DOP1B, SPTA1, COASY, IL21, TGFB1, UCP3, VDR, TYRO3, ESCO2, DNAL1, DISC1, PCM1, TNXB, SPAG16, NR1H2, ATP5MC3, CLCF1, PHEX, GOLGA8G, MTNR1B, OXCT1, SNX2, SNCAIP, TMEM165, HGF, MDFI, ENPP7, LGR4, CDK16, QARS1, STX7, TLR4, SPATA22, SYT12, SNRPD2, NKX6-1, SNX9, UBA5, CAMK2B, UBE2Z, KCNAB2, VEGFA, ATP5IF1, IGFBP5, CARD10, KCNA5, HUS1, FGFRL1, BICRAL, MAP2K6, METTL5, TOLLIP, TIA1, POFUT1, USP10, HACD1, ZNF593, RAB6A, FXR1, MMP9, BUB1, CLRN1, SYNE1, EDN1, DUSP22, RPTOR, PDCD6IP, SLC18A2, PLCH1, COPG2, GNB5, DDX21, PIGS, STAT3, CEP131, ATP6V0A1, ROBO4, NUB1, CXCL12, MCL1, IARS1, CAPN2, CASP3, PLEKHA5, SPG11, PICK1, SULT1B1, ETV2, FAM161A, LILRA2, CCL13, HAS2, ETS2, POU4F1, SOX18, CHL1, DRG2, IFIH1, SYVN1, SOCS3, RBM10, RABGEF1, SLC28A3, G2E3, ANGPTL3, MDM2, MAFB, SPRED1, HTRA1, USP19, LEP, HCRT, TMEM183A, SCGN, PRKCD, ZFPM1, RAF1, SNAPIN, SIRT1, RAB7B, HLA-DOA, IL7R, OLFM3, MED14, CNBP, FBXW11, PEX19, CACNG7, COPS5, FIBP, DPYSL5, MSH4, IL9, OTUD4, FRMD7, CDC23, SP7, CDK4, BNIP1, IL18, RHBDF1, ERCC6, NEDD9, CDNF, CDC37, LYAR, CUZD1, FYN, MAP2, F10, NOTCH2NLA, NUS1, USH1G, CSTB, CD74, NCOA2, FCER1G, EGF, CCM2, PLCG1, C9orf72, ERP29, CNOT6, FLOT2, LMTK3, LMX1A, TRIM44, RYR2, TBC1D10C, MT3, HAUS3, TRAF2, SLC52A2, CREB3, WDR59, MAPK3, PKP2, IDH1, IL15RA, SIRT2, CSNK2A2, CACNA1I, CAPRIN2, ATG14, RBM24, GPD1, CLDN9, HEXB, CCDC22, IL40, IGSF11, CCNJ, CACNB3, VILL, FOXO1, NR0B2, FOXP1, CKB, LMAN1, SETD2, IGSF9B, ENHO, UCP2, TNFSF8, CLMN, FER, GABARAPL1, MACIR, DNAJC3, EMC7, SPAAR, KRTAP6-2, SOX10, TLE2, SPRY3, EIF2B4, SLC38A11, GAD2, SLC16A3, GATA1, CSRP3, CD47, BLM, XDH, KRT6A, FLT1, CRY1, RFX3, LETM1, CENPW, DDC, UBE2D1, GRHL3, GRPEL1, BOK, GRAMD1B, TMEM64, SERPINB6, MAPRE3, TMEM41B, SORBS1, RGS1, DAXX, SPACDR, OR2L5, IPO5, HCFC1, PITX3, CA4, DDX27, CEP295NL, RB1, EGR3, TNIP2, RAB33B, GPR61, CHRD, CTBP1, ZC3HAV1, GRIA2, TSKU, S100A8, PLCB1, CAV1, EPHB1, LIN28A, DRD5, TCF21, DMD, KDELR3, ALDH1L1, USP15, MRPS7, ATP8A1, FGF2, FOXA2, BCAP31, TRUB1, OR10X1, MSH2, MTOR, TRIB2, SIN3A, CHAC2, PLXND1, RPN1, CRACR2A, SLAMF8, SERPINB12, CAMK2A, B3GAT3, EXT1, EIF2AK3, MXRA5, METTL8, GOLPH3L, BCL2L12, ATP5MJ, ITGA6, DAD1, NKX2-5, SLC38A7, CCNT2, MORC3, GOLGA8M, CCNY, TRIM24, PICALM, HSD3B7, LIPH, HEY1, HCK, TLE3, TTYH1, HLA-DMB, KLRC4-KLRK1, BRD8, CRHBP, NDUFA6, ZPR1, CCNG1, PI4KB, MICAL3, PTK2, MTHFD1, GPC3, TCP11X1, PPM1E, DAW1, DTX1, NLK, SH3RF3, ZC3H12D, IHH, RIF1, RBL1, ODF1, NALCN, NTRK2, LRRC14, REN, PIP5K1A, EXOC3, INS, LRRC17, GOT1, YWHAE, GIPC1, VAMP3, RC3H1, CYRIB, KCNIP2, PLSCR1, CSF1, MALSU1, VPS41, RORC, CEP128, LCK, PDGFA, FAM107A, INTS9, GTF3C1, OSBPL2, GDF11, RNASE8, FOXC2, CDKN2D, HMGA1, GRINA, SMARCA2, WDR35, GPR151, CLPSL1, NINJ1, FOXH1, BCL2L13, KIAA0319, GTF3A, CHD8, NUP160, TESC, TGFBR2, TP63, PIK3R1, FOXL2, RGS4, CD40LG, ITCH, SETD6, RIPK3, JCAD, CEBPA, SLCO1C1, CSNK2A1, NANOS1, F11R, EIF3J, TUBB1, ELP4, RAB13, SIX3, RPL38, METTL16, DEFB107A, SAP30L, PPAT, FGFR2, KDM5B, NBN, ATP6V1D, TOMM22, CTSD, GABRE, SF1, TRPC3, HPX, PLAAT3, TCF15, PIM3, POLB, CHP1, MAVS, CLDN16, EPS8L1, OOEP, GOLGA8K, CPA2, PLA2G5, ZPBP, FBXO31, FMR1, EHD3, DPPA3, IL1B, SHANK3, C1QL3, ECSIT, ZMPSTE24, SFTPD, DCTN1, PSMD7, COMP, EPAS1, ASS1, KCNK18, SAR1B, ZBTB7B, SLC35D3, BRSK2, RABL2B, CLIP3, CD81, PIWIL4, HSD3B2, DAOA, DLX2, CENPE, LRRC15, USP40, CIDEA, EXOSC2, MTARC1, PITPNM2, FTO, CREB3L4, KCNB1, UACA, RPS27, DERL2, CCR2, CYP26C1, CXCL8, PRKG1, GTF3C4, TIPIN, TSC22D4, TCF25, DNAJA1, KDM1A, KIN, SREBF2, SPTBN4, GZMA, SLMAP, SCN2A, MARCHF2, KIF1A, B2M, CHD1, NGF, SCGB1A1, PPIAL4A, HAND2, RAN, NR3C1, SETD5, PRKAA2, MTCL1, OSBPL6, ELF3, KRTAP5-5, SMAD5, CD8A, MACO1, PREX1, ECHDC3, TRAF6, SLC2A2, EZR, SPDL1, LANCL2, COL1A1, OR2T5, PDGFB, VTA1, DLAT, PLK1, NUP62, ATP13A2, CHRNB4, CDH13, H2AX, P2RX4, SERPINB3, DLGAP5, FCRL3, ITPR2, HMGB1, DST, PA2G4, TIRAP, HRH3, SCYL3, NOCT, CSNK1D, S100A7, MASTL, TPBG, GALM, PTPN6, PPP2CB, WASHC2C, ROCK2, CACTIN, VPS26A, SORBS2, HTR2A, FOXO3, RBP7, GUCA1ANB-GUCA1A, SNAP23, LEAP2, TRIM38, CACNG2, DTX3L, GSN, LIMA1, DUOXA2, PDCD4, PIK3CD, NUF2, PLPPR3, PGLYRP4, S100A10, PPP1CC, TRMT2B, KCNC4, CEP76, DDR1, KIF13A, FOXG1, STAG1, PRKCZ, DSTN, BRD7, GPR68, PTRH2, SVEP1, SPIDR, TRUB2, CDKL5, KCNC1, HOXA9, COL1A2, NTN1, CREB3L1, CHRM4, NOTCH1, ITGB3, LIF, UQCR11, CREB3L3, MIB2, RAPGEF1, SLC25A1, B3GNT3, KLF1, CCL1, PLOD3, OR2A5, CALHM4, RPS25, HAX1, VCAN, FER1L5, PRKD2, LRP5, IFNA4, HYAL3, IL12B, EEF1A1, SEPTIN6, GP1BA, CLPTM1, RAX2, TCAP, BEX4, SEMA3C, LYN, FIGNL1, GALNT6, CCT6A, FSCN1, CABP4, ARHGAP5, HFE, BBC3, DUSP16, ISG15, TOP6BL, XRCC5, EP300, FMO1, CTSZ, MYBL2, DUSP1, SIX4, CPS1, UBASH3B, TAOK1, CRMP1, KMT2E, CPA3, PCSK5, SLC1A3, ESX1, PEX7, HSPBP1, FHL3, TOX, NAMPT, SQLE, PIM2, ENO1, IL22, BMP7, INHA, TMBIM6, SCN11A, C4BPA, ZEB2, CD4, PDLIM3, HES7, PPM1L, IGF1, NSMCE1, ATP2B1, POLQ, USP14, NUCKS1, DTX2, DEFA6, IKZF3, RELB, CD40, KEAP1, CFH, HAP1, EDN3, DSC3, GDF10, RNF8, SYNE2, TP53BP1, ELFN1, JAGN1, RNF5, GPER1, GRIK1, GNAT3, PRDX1, VAV3, MIMS2, MAP3K5, NLRP7, TNR, NOS3, SPAST, PIK3CB, MTMR7, RDX, LPAR1, DGCR8, MAPK14, TWF2, CLOCK, PEX13, PIP4K2A, KCTD17, IBTK, TRPM4, CHEK1, LTF, IL4I1, SDHD, TENM1, IL12A, SGPP1, CARMIL2, IFI16, FGF8, FLOT1, IL36B, DPAGT1, UBR4, GDA, CHMP3, TNF, CEBPB, GPR32, RIPK2, NTNG2, WDR48, RNF217, CLTC, PARP1, SLC35B4, NME5, EPHA3, SLC22A12, SNRPF, SLC43A1, EGFLAM, HLX, IL2, POLR1A, MAP10, SSH2, TSC1, MAP3K3, RET, CXCR4, CREB1, CCL11, FABP12, DCLK1, KCNJ2, RSPO3, PINK1, DIS3L, LEMD2, ICAM1, FZD6, TFIP11, HEG1, CALCA, INF2, RPL26, PDPN, SLC38A9, MMP14, CCR6, GRIN2D, C1RL, CYP26B1, PRLH, PDE2A, PDHB

Column: peerj-13-20467-s006.xlsx-c5_go_v2023_2_Hs_symbols-Unnamed_168
Genes (991): IFITM3, PLCG2, STAT1, RPL35A, CHEK1, TBXAS1, XKR6, SPOUT1, HLA-A, TMEM184A, EMC8, CCNE2, BRIP1, CCHCR1, RMND5A, TBC1D14, IL1R1, SGPP2, RNASE9, PRKX, SLC15A4, CIDEB, NR1H2, PPP3R1, IRF1, GDF3, KCND1, SNCG, IGF1R, SLC1A5, TAF9, CSNK1G1, PTAFR, NEK2, CNKSR2, RASIP1, FOXO3, MAGI2, FAM161B, CEBPE, SPTBN4, CHMP7, HAX1, RHEB, ZNF675, TTL, PSMB8, COG3, TICAM1, CHMP5, MPL, VAMP5, ATP1B1, DTX4, RNF31, TGFB2, RGS2, CEP350, HYAL2, B3GNT4, ATP6V1E1, ROCK2, SALL1, GABRG3, PI4K2B, MISP, CEP97, TLE3, ING1, TSKU, TRPV4, LIPI, FKBP10, GCLC, GPER1, STK11, CLDN7, FOXL2, FLOT1, RPL29, IFNA5, S100A9, ALDH1L2, ZNF423, POLR1B, GPD2, TOMM34, NRROS, ATM, ODF2, TRMT44, KCNC2, SHMT2, LTF, GRWD1, CAMKK1, OR2B3, CCL19, POU4F2, TAP2, SKAP1, DAB2IP, ANGPTL4, GOLGA8N, ERC2, RSL24D1, CRP, PIP4K2B, WDTC1, ATP8A2, DRC5, GTF3C1, YAP1, HDAC4, HHLA2, CHID1, SDK1, MALT1, CD34, ESR1, CD274, PTEN, THBS1, HDAC3, CD8B, BUB1B, HAUS7, C4A, ITGB1, OR10Z1, GALK1, CARF, RBL2, NME6, FLRT2, KIF14, ETAA1, ELK3, DMRT3, GPHRB, GRIK2, MTHFD1L, KIF5B, FOXK1, EHD1, CALCRL, VTN, ILF2, TEAD4, DTL, TXNDC5, SLC29A1, MIEF1, SCRIB, TOPBP1, EDN3, FHL2, DGKB, SNX27, PLA2G5, UBE2D3, DDX51, NCK1, HACL2, RNF6, PDGFB, RAB21, SOX7, SERPINB13, PALLD, ETV4, B3GAT3, GOLGA8M, ZNF503, SFRP4, NSMF, VASH1, CCT6B, CTSL, VGLL4, CSNK2B, LIN28A, OVOL2, CCL25, CSF1R, RAD21, GABARAPL2, TIPRL, VPS13B, MAEL, DTX3, C1QTNF12, KIAA0319, RHOQ, CSPG4, GAL, NOTCH1, IL22RA1, SSH3, MACIR, CCNYL1, CCL14, TRIB3, SLC25A13, MEFV, FOXN4, GRK5, GRPEL2, VTI1A, TFPT, LUZP1, USP15, PLA2G3, PHYH, SET, FABP2, CAPN2, SPTAN1, IL12B, MKRN1, EIF2B5, BIN1, BMAL1, IL18R1, CALHM5, CSF1, CEBPB, HS3ST4, SERPINI2, IL1RAPL1, PLAAT4, CTNNB1, RCC1, SIGLEC14, FOXD1, ETS1, SLC26A5, DPM1, PGLYRP1, FER1L5, PRMT8, CDC25A, NOTCH2NLB, MTCP1, UCHL5, CASP8AP2, CACNA1C, FEZ1, MSH4, CLN3, PDZD8, RARA, PRKN, TFRC, KITLG, CMTM7, CD55, LILRB1, BNIP3, CACNB4, PIK3R1, HHEX, HOXA7, CACNG7, CDC6, GIMAP7, DYSF, PLEKHA3, DPY30, FECH, PIK3CG, PEX14, SEC16B, KLF11, DCTN2, NDUFA7, FZD7, RIF1, CREG1, RBP3, TNFAIP6, IL2, EGFR, SLC43A2, CNTN2, CACNA1F, UBAC2, OR2A7, LGR5, SLC30A8, SH3BP4, MYB, TNR, ZC3H11A, PIM1, PCSK4, DCTN3, VAV1, TLR4, NVL, DDX60, IGSF9B, NXNL2, SPAG16, EREG, ROMO1, ENTPD8, RC3H2, LGALS4, TRADD, GLP2R, ELP5, SLC6A4, GALNT3, HNRNPK, THBS4, VPS4A, MRC1, HAUS4, CYB5D2, DEFB114, GPR152, NCOA4, CHN1, C1QTNF4, PDK1, IL4R, STK10, HDAC7, COX5A, TMEM231, TMBIM6, EXOC4, DDX3X, KLRD1, COPS5, HMGB1, S100B, KCNK2, CTC1, PLA2G7, H1-0, HGFAC, CARD16, KCNAB3, CMKLR1, MTARC2, PRICKLE1, DNM3, ZYX, MAP4, RPS27L, CCN1, PPP1R9B, SLC32A1, ATP5MK, SPAG17, SEMA3D, RBM11, USP26, COL3A1, CRABP2, GOSR1, CEACAM19, PARK7, TACC1, VCPIP1, ITGA3, CORO1A, TRPC3, DUSP10, PTPN6, GDF11, GBF1, RING1, KCTD2, KCNE1, F2, DMRTA2, ATP2B2, CEP57, DDB2, NBR1, TIMP3, ORC1, STT3B, EHD4, RASA4, SMAD7, HBEGF, MSH5, BORA, PPIA, NUP85, YTHDF3, FERMT2, NOTCH3, WIPI1, RETN, CLEC10A, TMEM38A, RRP8, CDKN1A, GHITM, CHCHD1, ESPL1, KRAS, SHH, CALCR, LAMP1, PPM1M, EPHA4, POLD1, HTR2A, MUL1, CYP26C1, RPS26, KIT, SOCS3, PIGA, SSU72L5, PLS1, BCAR3, THEM4, SPPL2C, BMPR1B, KCNB1, EIF3K, RPL27, HLA-DOB, VAMP8, CACNG3, MAPK15, TPRN, CEMIP2, CDSN, KRTAP5-6, THUMPD3, SNRPG, DHX9, MAP1S, CTLA4, KCNC1, SCN1A, INSIG1, SLC39A10, DUS3L, H4C6, B3GNT3, EXOSC3, LHPP, ERN1, DDR2, SMARCA4, CLU, DOCK3, C4BPB, DAPK1, RACK1, OSBPL1A, GPR62, BAD, USP50, OPRK1, F3, CGAS, DMRTA1, FHOD1, SETD3, JAK2, KAZALD1, P3H1, KIF13B, ZNF598, PTPRE, LARP7, PF4, GOT1L1, PARP3, PRIMPOL, PANK2, DVL1, CAV3, MRPS9, CTRL, CRB1, HLA-DOA, OR2L8, LEP, MTMR8, KRTAP6-3, NKX6-2, CCDC3, KRT1, LYN, RB1CC1, HUS1B, PKP3, DDX28, ECM2, FBXO4, IL23A, FSCN3, SPG11, FGFR2, SLC35E1, RPN2, CAMP, PLA2G6, SYNGAP1, HIF1A, SCN2B, MED16, LIMK1, CRPPA, MOCS3, ATP5ME, ATP10D, ECHS1, PKMYT1, TUB, CCNJL, BBS12, CLRN2, CHD1L, PCSK6, NKD2, VCP, PLP1, SULT1C3, SOX8, MTOR, NOX4, SPRY4, WDR47, ATCAY, TUBB2A, GSK3A, HECW1, SNCA, KIF1B, PLA2G2D, C14orf39, CAMK2B, CLDN17, TF, RHOA, COPS9, FBP1, CECR2, PHOSPHO1, PTGDR2, PPARG, LRRC7, CD86, GPD1L, KCNMB1, WDR19, RBBP4, PPFIA2, PEX2, FZD2, INHBA, DNAL4, CLIP4, SYK, NUBP1, BCL2L13, CCNA2, UBXN2B, CDS1, P2RX4, CPT1A, CFAP58, CUL5, HSD3B7, HEY2, NDUFV1, MDM4, TWIST1, IL36G, SSTR4, C1S, SPIRE1, ELL, EIF4A1, EEF1A2, GP6, NFKB2, SNAP25, REG3A, SPIDR, CFAP65, TRIM46, SLC1A1, FJX1, LRRC26, HDLBP, S100A1, RHOG, DUSP19, TMEM97, INO80, CENPF, GOLGA8H, PDE3A, UNC5C, JCHAIN, HGSNAT, MAP3K7, SRRM4, MAPT, CDK17, MIOX, CEP131, TGFBR1, DYNC1H1, MMP25, DDT, EPS8L2, BRD8, TSPAN13, PKDCC, CXCR5, SLC16A6, SP1, GRIA3, KHDC3L, DEK, OR2T6, KLHL6, CKAP4, CTHRC1, PRKCH, SFTPD, CTCF, PPRC1, SLC25A23, SYNPO, EDNRA, PINK1, ITGAV, OCSTAMP, FCGR2B, SLC25A10, LRRC66, PIK3CA, TLR3, NOTCH2, BSG, EGLN1, PDLIM4, GALNT7, USH2A, ULK4, NGFR, CD80, ATP6V0A1, PLPPR4, ICOS, STAG2, OSR1, IRX3, RREB1, KCNH1, NOG, PRPSAP1, XRCC4, GRIN3A, SESN2, SERPINB4, DRAXIN, PPM1F, DKC1, TP63, PIK3R2, CARMIL3, COL27A1, IL20, ZFPM2, FRZB, RP1, RLIM, ECE1, OPN1LW, WDR72, CCNG2, ITGA5, SETD7, TRAF3, LRRK2, MAP4K4, MORF4L2, TNF, MT-ND5, SIRT2, NTNG2, IL13, MZB1, G6PD, ZC3H18, TAOK2, HEY1, STX8, BIN2, KDM4A, LRRK1, GABRG1, MDFIC, CLTRN, PPIAL4C, PIGT, IGF2, IFNB1, CD46, EPAS1, DLD, SOD2, GPC4, CFAP210, TRIM44, IGF1, PDGFD, IARS2, DAXX, SNRPD3, CDH2, MLN, RUFY4, MYOCD, CYP27A1, S1PR1, NTRK3, CRHR2, ITGAL, NR1H3, SYNE1, NKG7, SPDYA, GRAMD2A, SLCO2A1, CHMP2B, MME, CD151, DRD5, CACNG2, TREM2, PLVAP, HSPD1, THRA, FOXP3, TRIM56, ELANE, NPLOC4, OTOL1, DNAJC4, FUS, STX4, CCL2, CASS4, RNFT1, LEPR, LGALS3, SEMA4D, FYN, PLAUR, HNRNPA2B1, OTULIN, SLC7A1, TRUB2, CHMP4A, CRHBP, MTMR2, IL12RB1, CACNA1S, XRCC6, SPP1, BOK, HCK, PARP14, RASGRP1, NOD2, HOXB7, ZP3, NCF2, SPRY1, HTR1B, PARP2, CREB3L1, BMP5, SLC38A2, TERF1, DNHD1, SDCBP, WRAP53, CRACR2B, THOC2, SCT, SETX, ELK1, FSTL4, LMNA, RAB14, FES, DTNBP1, ATP6V0A2, CALD1, IFI27, EPHA2, CTBP2, TTYH2, CCR7, EDN1, CFAP144, MAVS, USP42, TRIM28, SLC18A2, SOX4, CPA4, FBXO7, FIS1, OSBPL7, RABGEF1, NSUN7, CACNA1D, ITPR3, NANOS2, ZPBP2, ZBTB7B, CARTPT, DKK1, CREB3L4, PAK1IP1, GPR158, CENPL, ELN, MID2, F11, CCDC117, POFUT2, CEBPZOS, RHBDF2, FBXW4, RBPJ, CKM, PTPRC, MCTS1, DDR1, ETV3, CPB2, BRD2, QTRT1, TRIM16, KLHL41, FOXE3, SH3BP1, UFL1, KHDC1, HOXA1, PPP3CB, CYP4F11, EPHB2, NAA15, DAPL1, PIGU, MMP1, FRAT2, INPP5D, CYP51A1, CCNY, FGFR1, CEMIP, MAP10, DGAT2, RCE1, CHP2, RAPGEF2, P2RX5, TOX, PRODH, KDR, TPP1, PIR, PICK1, DUSP1, KAT6A, MZT1, KCNIP3, HSPA9, TESK1, NCKAP1L, CARD11, CD53, SLC2A2, PLCH2, CCR4, EPGN, GPX7, HMGB2, HDGF, SCN4B, METTL3, RAB11FIP5, PRG3, NKX3-2, HACD2, JPH2, TP53INP1, SOCS4, GRIK5, FLT3, CHRM5, SLC25A33, DMTN, FGR, MT3, FCER2, HTRA2, NTRK2, CLPSL2, INPP4A, CBARP, SRD5A1, GPR149, EDNRB, ARHGEF5, NCS1, PITPNM3, DTX2, LIF, BST2, DERL3, FXR2, IL1A, SNTA1, CXCR2, DEFB107B, M6PR, TIPE3, DSG1, LPAR2, GP2, S100A10, SIRT3, NSMCE2, GCAT, NUP188, WDR54, POLDIP2, USF1, CHRNB2, FOSL2, IPO7, CNTD1, CD40, DNM2, PLEKHA8, CADM1, KDF1, SLC45A3, PROM2, CFL2, TGFB3, WNT2B, SEPTIN7, KRT36, UQCRB, FSCN1, SYT13, MAPK3, POLL, STAM, VPS26B, IL10, DBI, SIRT1, GAB1, SRC, HSPB1, ZFP36, RIPK3, CNOT6L, MEN1, RYR3, CRYZL2P-SEC16B, BFAR, IL1B, KPNB1, PNRC1, SHISA6

Column: peerj-13-20467-s006.xlsx-c5_go_v2023_2_Hs_symbols-Unnamed_169
Genes (976): FYN, FZD4, IL33, TAMALIN, IFNK, CLEC5A, NDUFV2, SPAG1, STT3A, PROM1, MRAP, PDGFC, CUL4A, DGKQ, XKR7, IL15, PLXND1, TSG101, TRIAP1, CFL2, GOSR2, GRIA1, PTGFR, VIL1, INS, NANOS3, TPMT, FKBP8, PODXL2, SOCS2, GLYAT, ATP5MF, FOXD2, KCNJ8, PRKCI, DEGS2, KLK3, CDS2, PIGU, SMPD1, SURF4, EIF4A2, UCN, MUC2, WRN, BBS5, IDI1, MOSPD2, PTPRC, USP14, KRTAP5-7, PRMT1, PGLYRP2, CASP9, HHEX, CACNA1S, ATP6V1B1, YES1, CD40LG, CALM1, OSR2, LEO1, NCAPD2, RDX, HAUS5, CSGALNACT1, DNMT3A, RAPGEF3, FYCO1, FHOD3, CNOT9, INPPL1, DPYD, RIPK4, COMMD7, CNR1, CFAP157, CSNK1G2, SLC25A25, GPX8, GSK3B, SSU72L6, ECI1, CHMP4C, STAT3, P2RX7, RGS14, NUP205, TGFB3, PKP4, DNAJB11, TP53, CETN2, CCN2, EDIL3, TSHZ3, ZCCHC13, CACNG1, EMC10, HS3ST5, MTOR, MLXIPL, SPAG17, NPM1, VDR, RILPL1, RTN4, TACC2, KCNH1, ZBTB10, CCR6, BTBD8, UBQLN1, TRIM39, RIDA, EYA1, DENND1B, CIDEC, CD81, CNN2, DUSP1, FABP3, EPHA7, CD163, C2, SLC4A1, HDAC6, TESC, CHD3, PLA2G3, SETD5, IFIH1, TEKT3, GAS2L1, KCNN2, FLOT2, CLPX, TAOK3, SPTBN4, PTK2, TUBB2B, FOXJ1, PCDH1, SEMA3A, NCKAP1, LMOD3, CTSS, JUP, FGF13, IL18RAP, LRRK2, PDE3B, GNAI1, SSX2IP, EPB41, OTULIN, CTDP1, TACSTD2, GDF2, HOXA7, IRS2, LGALS4, CCR8, FCGR1A, CCP110, USP2, SDC4, CCDC92, CD47, EBAG9, ICAM1, INPP5F, GPER1, WHRN, CIMAP1A, HTRA3, DVL2, DLG1, INSIG2, CACNG2, SUCLA2, SNPH, CRIPT, FBXO5, MTDH, ARL1, CLCA1, RGS8, GAPDH, LYN, PRODH2, TMEM38B, TET1, NCOR1, PLCG2, SDK2, GRIN1, GATA3, BMPR2, TUBA1A, IL2, BCL2L14, VGLL4, BRD3, THOC3, COL2A1, CXCR3, SOD2, SH2B3, IGF2R, SOCS5, SQSTM1, KRAS, ITM2C, IL12RB1, EMC9, DDX52, SVIL, SLC29A2, PIP4K2C, PTEN, HNRNPD, HCK, SESN3, VPS29, TTC21B, HLA-DOB, STARD3, HLCS, FRAS1, CACNG4, RDH10, MAP1A, ZNFX1, RAD50, FKBP1B, OR2AE1, XBP1, TRIM5, RIPK3, MBL2, EPS8L3, RHOBTB3, KCNJ10, SNAP29, SFRP2, ECE2, RPL35, CRTAM, PEX5, VGF, OXA1L, NME7, CCT7, GALNT7, RAB1A, OTUB1, SASS6, FZD5, TNFAIP1, NDFIP1, CLTA, STOM, HACL2, PIGB, DCDC1, SLC27A1, ZMPSTE24, RPL36, DHX36, F11R, ITGAM, IL20RB, KCNB1, FOXK2, CAV2, CHST8, TRA2A, LARGE1, SLC38A3, SATB1, FLT4, RXFP1, DAW1, SPIRE1, SPAG6, NUDT1, PPM1N, TREM2, CHRNA7, TOPBP1, SENP1, PTGR3, THRB, ST7L, FSCN2, EIF5, BLOC1S3, PEAK3, HMGN1, CDC25B, UCMA, INPP4A, CTCFL, DOCK4, PEX26, SRC, TICAM2, PCSK5, TICAM1, CHD2, SLC35D3, MAPK14, LRRC38, MAGI2, EXO1, CIART, SPRY2, IL13, ELP3, CAMK2G, INSYN1, NR1H4, LMOD1, PLIN5, LIMK1, PECAM1, MCTS2, SMARCB1, DBNDD1, DSCAM, FBXW5, BIN3, GOT2, CEBPG, NPPA, TAL1, OR2T7, COL28A1, FKBP1A, RARB, NAA16, PLCB1, NCR3, BRMS1, MAP6D1, C2CD2L, WIPI2, IRS1, NUMA1, NODAL, CELSR2, KERA, DR1, EDN2, PARP9, CTSG, MFSD8, WNT4, SH3GL2, LMF1, EHD4, PRL, MYB, DDIAS, VPS36, PYGO2, CBLIF, CTTN, METTL4, DGCR8, SREBF1, RB1, LZTS2, SLC30A8, RNF4, CARD8, CEP135, TRAPPC1, PIK3R1, SETD4, ALDH2, HTR2A, INHBB, OVOL1, PRKCD, QTRT2, GABBR1, CPT2, DCAF1, SIRT3, ENKD1, CDC42, GABRG2, RMND5B, SH3PXD2B, RPS3, GPR153, HMGCR, MDK, FGL2, SYT15, DPT, CDK18, RNFT2, BPNT2, DACT3, EDNRA, TOMM40, PQBP1, CD83, TENT2, CKMT1A, SLC8B1, MYOCD, CSRP3, FSCN1, PDE4B, CD9, JPH1, RBP4, MTPN, TRIM62, SEMA4D, CHMP4A, DUSP22, SLC18A3, PPIAL4D, GRSF1, VPS4B, KLF15, KCNIP4, IRF2, CACNA1E, CFAP69, DUSP10, DYRK1A, GCLM, TRAF3IP2, PARD6A, YJEFN3, OSBPL2, MTMR9, EGR1, LYPD1, DVL1, LOC102724560, IBTK, RNPEP, VTI1B, GTF3C2, SETX, USP9X, EVI5, BMP2, PTGES3, HELT, NCOR2, CD276, IHH, IFNA6, RBCK1, SIRT6, C1QTNF4, TRAF2, KIF14, IL22RA2, MX2, GRK6, PLN, ETS2, SCARB2, CALY, CCND1, DSG2, SH3RF1, EXOSC4, TIE1, UQCRC1, HCLS1, TRMT5, CCNL1, OVOL3, PRMT9, GOLPH3, CFAP221, MBD1, IFT38, GDNF, MAJIN, PAXIP1, EMG1, LPAR4, CCNH, DSC2, DNAAF4, MMD, VCP, DNAI3, HOXB8, ELOVL5, VIPAS39, KIDINS220, GRIK3, MAPK8, HLA-DPA1, TENT4A, BUB3, SLC16A7, DNAJC17, GRIA4, NUP88, TNXB, CNTROB, TTYH3, FBXO9, DYM, CCNF, CRLS1, MFHAS1, PDK2, ITGA8, GRB7, SHISA7, OSBPL9, LAT, HPN, CXCR4, SLC25A46, CHODL, GPNMB, THBS4, EXPH5, MUSK, LRP2, ATP11A, TSPYL5, H1-7, TP63, TSR3, SS18L1, DESI1, EVPL, DKC1, NOTCH1, CYFIP1, UBE2O, CCL15, SCN3A, YARS1, PARP15, CALR, TLE4, ATP6V0A4, GPC6, CDCA8, FTO, MAPK1, NTMT1, PKP2, MAEA, IL10, SNRPE, DONSON, PIGV, SLC27A2, HDAC5, VAX1, PNRC2, TAF9B, CHRNA4, CYP51A1, MOCS1, BOC, ICOSLG, CACNA2D1, SYT11, SETDB1, NOX1, GPIHBP1, CLDN4, UMOD, TRAF7, KIF1C, CHUK, RACK1, COX5B, HINT1, PPP3CC, SOX9, CLRN1, KLRC1, POGLUT1, CCDC88C, PRDX2, KCNK3, POLQ, MAP2K5, SIGLEC5, RABL2B, ATP6V0A2, KLHL12, BCL10, CCNA1, MYD88, SRF, SRY, RIPPLY1, STK39, MKS1, CTSA, SIM2, B3GNT5, ELMO2, KIF9, CEP43, CTNNB1, FGF1, DTX3L, PARK7, SFR1, FES, PIK3CG, IRAK3, GTF2B, PIP5K1A, RSF1, TRPV4, POLR1C, PPIA, MAPT, NOS3, NDP, MYF5, MKRN2, POLD2, TINF2, NUP98, CPN1, F7, ATP6V1F, SYT1, ELN, DMD, ZNF516, CPSF6, CRB2, RNASEH1, IMPDH1, NSMCE3, CENPM, KAT6B, PAK1, SLC46A1, CACUL1, FLOT1, CTCF, SLCO2B1, HLA-B, ZBED2, FUNDC1, POU4F3, MB, PF4V1, FLRT3, CREB5, GABRP, PLPPR5, HECW2, UBASH3B, PRNP, KLRK1, CD6, CLN6, TFR2, JPH3, LTA, RIPOR2, TERF2, IL36RN, KCTD5, PLA2G4A, ETNK1, HIF1A, BID, CARM1, SIRT4, CAMKK2, PLEKHF1, DNAJC5, RABGEF1, COMMD1, VEGFA, SERPINB5, MED17, EEF2K, ING4, COG7, B3GNT4, SIN3A, PSMC6, TGFB1, NSUN5, MAFA, OCLN, GALNT8, WNT2, EHMT2, NLRP6, USP38, LIF, SLAMF1, PARP10, TGFBR2, CDC50A, RHBDL1, NLRP1, TWF2, PPP2R1A, CYP27A1, HTR2B, IL1B, SPRED1, FIMP1, FZR1, TREX1, CNOT7, PPP1R9B, TLR4, CREB1, NOG, GRIN3B, EIF2AK2, HSPD1, SCTR, MYRIP, OPRM1, SLC40A1, CADM4, H4C7, FBXO32, IL6, TRIOBP, BAD, RHBDF2, TNFAIP3, CFLAR, DUSP11, SLC25A11, KCNC2, CCL2, NUCLEOLIN, NTS, CPA5, RPS27, PDCD11, MSH6, SEMA3E, RGS4, THY1, LRRN4, CD46, SRBD1, ANGPTL8, NUS1, EPHB3, PTPRF, L1CAM, WDR11, IER3, SMCR8, NTRK1, RNF168, RFX3, STK11, NOTCH2NLC, KDM5B, CLEC12B, HAUS8, DMRTA1, CHRM1, CLSTN1, CCL26, PITX2, GPR33, MAP3K8, PLAAT5, OPN1MW, CSF2, CRB1, SLC12A3, CASP8, GAS6, MSX1, KCNC3, FRMD5, MET, BTRC, NOD1, PRKN, DEPTOR, RIPK2, CCL21, HOXA11, KHDC1L, MKLN1, SCN5A, SLC25A24, CD40, ATP2C1, DGKA, NOTCH4, GRM2, TNF, GCNT1, CAV1, MAPK3, FILIP1, BCAR3, SPX, RARG, OR11A1, SPTB, SRSF1, BMP7, F2RL1, ETV5, RHOQ, HSP90B1, ERI1, PRPSAP2, PICK1, TBX21, ATP2B3, CEACAM5, KRT4, KDM4C, LAMP3, CIMIP2B, CGNL1, ATF4, CHD8, RASA4B, HEMGN, DDX31, SLC39A12, SCN2A, SULT1C4, POU3F2, ZC3H11B, LTF, GRB14, SCG2, KLF4, CEMIP, SNX3, LAMP1, LAMA5, SFN, EXOC5, NEUROG1, CHN2, CSF1R, NFYA, PTPRJ, NDFIP2, ZC3H12A, PIM3, CALHM6, OR2B6, CEACAM1, SH3GLB1, CHMP6, CORO1A, PIP5K1C, MIEF2, CD58, HEY2, KCNIP2, CDKN1B, EPO, DAB2IP, H1-1, PPM1G, LHCGR, GPAM, ITGB3, PATZ1, BTG2, MT-ATP6, CHRNA1, MMP2, GOLGA8O, RBM14, HIPK2, FOXG1, CREB3L2, CENATAC, CACNG3, SNCAIP, RPS28, DCUN1D3, RAPSN, IL1A, SPIRE2, GGT1, NDUFA8, UNC5C, ATP8B1, KCNA5, C4B, RORA, ELP6, OR2M2, CAPN2, SSTR2, FLNA, CDH5, PIK3C2B, MT-ND6, FMR1, RAB22A, CYP27B1, MOV10L1, MTCP1, MMP1, PSTPIP1, PCSK7, DNM1, USP43, PLA2R1, CEBPD, LIAS, TRPC5, NEK7, FZD9, NOX4, PRTN3, IL23A, LBP, WLS, PRKG1, PLEKHB2, CNOT1, ISL1, POU4F2, SLC2A1, CTSB, NLGN1, PDLIM5, SERPINB2, HIPK3, LOXL3, COL3A1, GOLGA8N, HEATR1, TNFSF11, ATP5PB, SMPD3, CHMP4B, IMMT, MAP3K20, PEX2, FOXO4, DTX4, CBFA2T2, SLC2A2, ZFP36, KCND2, ZNF622, EIF3L, EZH2, CENPH, DGKI, BRD9, TRIM6

Column: peerj-13-20467-s006.xlsx-c5_go_v2023_2_Hs_symbols-Unnamed_170
Genes (969): ETNK2, MUS81, VGLL2, CEBPE, CPB2, OR11G2, ZCCHC4, DAPK1, IDO1, TIFAB, CYP26B1, CENPN, POU4F1, WNT5A, IL12A, OR2M3, LRP4, NBAS, NCAPD3, TRPA1, RAB11FIP5, CCL1, HIF1A, MAPKBP1, CADM1, GRIA2, FILIP1, DHPS, PKLR, VPS11, ENC1, SFN, ATP8B2, UCN3, MEN1, GTF3C3, NOTCH1, GDAP1, SH3GLB1, SNRPN, CCR9, MVD, NAPG, FMN2, PDGFD, PAK2, SOX11, MFSD8, KDM1A, PLA2G6, EIF4A3, SINHCAF, SOCS6, JPH2, ITPRIP, TNF, STX2, HNRNPU, PKD1, RNF10, BRMS1L, SCN5A, GNAI2, TP53, SCGB1A1, GSTP1, DMRTA2, WDR35, DNM1L, CARD8, CHMP4B, TGFBR1, GDF3, PPIF, CEP57, CDK20, BSCL2, NCK1, GRM4, TRA2B, MFAP1, ITGB3, UBQLN1, EXPH5, FFAR1, INHBC, CEACAM6, CACNG2, OPRPN, KIF3A, CPA6, WIF1, SLC39A14, GPR143, PTX3, SLC16A8, PGAM5, SCRT1, F2R, WDR13, TBC1D30, RHOT1, ENPP2, ERN1, H4C8, CCL16, JPH4, PEX3, PSTPIP2, CREB3L3, OIP5, COMP, SYK, GPNMB, GRIN2A, GSR, NDUFV3, KCNJ1, CTNNB1, HDAC6, PDLIM7, FABP1, ZC3H8, GRIA1, ATP2B4, EPHA7, OR2T8, SAMD11, POLDIP3, HTRA4, PRKCE, FBXO6, RPL11, PARP16, FCGR2B, CDH5, SNX30, HIPK1, EFNA1, EVI5L, IL13, SHCBP1, FLOT2, G0S2, SULT2A1, DFFA, NLGN2, MYBPC3, DNAH11, S100A7, C2CD4A, NTMT2, EXOC6, GPX4, POSTN, HGF, SERPINB3, OSBPL3, RAPGEF4, ULK1, ISL1, PRTFDC1, KCNB2, STK39, EEF2K, DEFB108B, FOXO3, TP53BP1, CCNI, DPYSL3, PGLYRP3, STXBP6, FKBPL, NR2E1, CSMD1, MAFB, RASGRP1, SLC35E2B, C10orf90, CLN3, CARMIL1, FKBP15, PTGS2, CBL, EMP2, MBOAT7, FDX1, CLN8, RASSF2, MDN1, CPTP, DHX36, PCSK6, NTRK2, GLI1, BIN1, DNAJA4, LRRC52, CHRM2, SPEF1, RNF220, DSG3, TXN, TFRC, CYP7A1, IFNA2, PPIAL4E, MYO15A, DDIT3, ITGAV, CHD3, KLF2, CD47, RARA, CACNA2D2, B3GNT6, FLT1, ECT2, SLC25A12, CYFIP2, LDLR, CHMP5, HCLS1, CNOT4, DYNC2H1, ETV6, KCNQ3, CLIC1, KCNC3, CRY1, PLD6, DGAT1, TRAF5, FN1, BMP4, TSLP, SLC4A10, LOX, EDN3, MPHOSPH10, SLC39A9, EZR, GSC, KLF4, CRHBP, ZC3H12A, BOK, DICER1, TSPO, C1QTNF9, DNMT3L, RDX, STMP1, CLC, PRAP1, ERBB3, SHH, BMPR1A, STK16, LPAR6, XRCC1, LTF, DGKZ, RAD1, SHTN1, SLC38A4, RNASEH2A, CCPG1, EEF1D, SHOX2, ATP6V0B, RB1, SLC2A8, SIMC1, CD84, OPRM1, RNF4, NEDD4L, PPCDC, PIGV, MOXD1, CEP290, IVD, NUDT9, CFAP157, PARPBP, PROM2, TMEM9B, H1-10, CIMIP2C, CALM1, CFL1, ATP5PD, EMILIN1, USP5, ITPKB, WNT2B, LTBP1, SUCLG1, TNFSF4, TRMT6, JAK1, EFHB, KLK5, FKBP1A, CIMAP1B, BMERB1, STARD3NL, PORCN, WNT10B, EPHA10, PLEC, CDKN1C, PDPK1, PTPRG, CPLANE2, FMR1, NSMCE4A, KAT7, CHRNA10, SPINT1, SPIRE2, COL2A1, CSF3, FAM20C, CCDC51, IFFO1, LAMP2, SEMA3B, CORO1A, PF4, WASHC2A, FOXJ1, MEFV, FOXP1, CTNNBIP1, ATP5IF1, BAG3, CD59, PKP3, ITGB1, IL6ST, BCAS3, SHANK2, ING5, HSCB, F12, FABP4, IL23A, KLHL27, PML, CACNB2, SERPINF2, PLEKHG5, FLT3, IL15RA, CNOT8, DAND5, GPR156, GPER1, SERPINB6, GALT, PLVAP, RAB23, CRBN, GRID2, G6PC2, EIF3M, CD9, CDK2, GPR108, IGHMBP2, POLR1D, GATA1, SSTR3, USP15, RGS14, GOLGA8J, USP44, CIRBP, DOCK7, DSP, MESP1, PDCD10, CKMT1B, MZB1, NUP62, TSPAN14, TLE6, FZR1, POPDC1, SELENOK, SAXO1, MAGT1, ZDHHC21, IL1B, RNPEPL1, SLC4A4, ECI2, DDX46, KIF15, WDR47, CSNK1G3, RAF1, STYX, RHBDL2, ALDH3A2, COX17, DCLRE1A, UQCRC2, RNF38, FOXD3, WT1, IL6, PDK1, CEP152, HAX1, CHD4, FREM2, CD28, ANKRD23, MGAT3, RTN4R, UBA52, PDK3, YARS2, EDN1, FLNA, KLK4, KCNJ11, SLURP2, CELSR2, TIMP1, SPAG6, OPN1MW2, CTDNEP1, PRMT5, ATP5MG, HCN1, CSF1R, CAV3, SLC27A4, LMOD1, MPIG6B, CHRNA7, GABRG3, INSYN1, GPM6A, COL3A1, NASP, GABRR2, TLE5, HOXA2, TRIAP1, FZD3, CIC, IL10, DPYS, TULP3, FGF8, CTSC, CACNG4, IL36R, OAZ1, PHIP, TERF2IP, POGLUT2, CCT8, USP17L2, TLR3, TYW1, NUP210, TBX6, CX3CL1, NTSR1, CBFB, CHP1, IL21, VTI1A, SEC24B, OR2AG1, RBM15, FSTL3, INHBA, LMOD2, PLEKHF2, MYLK, NPNT, CASK, IRF3, PGF, DBF4, IDI2, ZBTB48, PPP3R1, DTX4, SLC27A5, LONP1, MMP2, RAB1B, DTNBP1, SPAST, RPL35A, TESC, CDC25C, IFNA7, TPM1, SCFD1, STAC3, TUBB3, CALM2, MT3, HEYL, EPO, CCL20, MKKS, HAUS6, LONP2, RPS5, PRKCZ, ARL10, TANC2, CD177, RAG2, COX11, PTK2, CASS4, FTCD, DSG2, RORA, SLC17A7, NMNAT1, RPS27A, PROK1, MTLN, CHRNA3, PLA2G10, SYT5, RIF1, ELMO1, PPM1H, CGNL1, PTPN1, RNF168, IMPDH2, SRC, GALNT9, UNC119, GADD45A, CXCR4, DDX4, MYO3A, CAMSAP1, GRID1, LGALS3, DPF1, FADD, CDCA8, CTSB, UNC5D, MAPRE2, CTDSP1, H6PD, IL23R, NCOA1, THBS1, FGF10, SPRY3, GALP, GPS2, NCOR2, LACC1, TYROBP, KCND3, MKRN3, ISG15, EPHB6, FOXN1, STAT6, HTR7, SHOC1, GOLGA8O, SEMA3A, EYA2, SERPINE2, STRIT1, DGKQ, OR2B8, BCL2, HTATIP2, GCSAM, CIMAP3, NEFL, CHMP7, PLA2G3, PKD2, PDE4A, NFATC1, RNF2, HMOX1, CLSTN2, ERCC1, TP63, SETD5, PLEKHF1, SLC29A3, CLCN3, DTX3L, IK, ATP6V1G1, PA2G4, NFAM1, INPP5J, CFAP73, CRMP1, SCN3B, MYADM, FPR2, CD44, MAD2L2, CRB3, TWIST1, CLTB, EXOSC10, TRPC6, DGKD, PCK2, SREBF2, NOP53, STK3, DBNDD2, PPP3CA, RCVRN, MMD2, SLCO3A1, THOC1, IFIT1, FMN1, CRACD, PSAT1, MAPK7, PRKCA, FGF2, GABRA1, GABRQ, IL17A, DCAF10, DNAAF1, CREB3L1, TMF1, RUNX2, CSGALNACT2, C1QBP, KCNK4, EXOSC5, NDRG1, EARS2, PDE4D, BRMS1, PEX5, PIGW, DCAF12, CCL3, CCR7, PTK2B, CEP44, TRAF3IP2, SH3BP1, BTK, TLR9, CACNA1F, LATS1, SLC38A2, BRD4, MAPK4, MGAT5, GCG, SETDB2, OXSM, MAPKAPK2, SMPDL3A, TWSG1, STX11, SNX3, BOC, HLA-DPA1, CHRM3, DUSP3, CELF1, PSEN1, WDR5, DNAJC7, STK24, CCNL2, KLRC2, SUGT1, KDR, RIPPLY2, CENPI, KRTAP5-8, NHLH2, USP28, MARCO, NDUFA9, TJP1, CHST1, SCN3A, MLPH, ROCK1, CNPPD1, IRS2, OPRK1, KCNC4, SLC46A2, TACC3, PCK1, NPY, PELP1, SOCS5, ENO4, C9orf72, PTPRC, CLU, SFRP1, HES1, GRIK4, STON1, CD5, NGFR, SLC25A14, MDK, INPP4A, KEAP1, KLHL18, SNRPF, GPLD1, CNOT10, ID1, TXNIP, IL37, DNAJC1, PLA2G4C, CAMK1, CRY2, RILPL2, SLC27A1, HEXIM1, NECTIN2, MDM2, FBXW11, TRIM56, SUPT20H, TIAM1, CALR, EIF2AK4, CYP27C1, SIX1, DGKB, GBA1, SLC11A1, IL11, RIPOR2, CACNG3, GATA4, GMPR, PIK3C3, ATIC, VPS35, MAP1B, LSG1, FBXW7, CMIP, TEX14, MARF1, DAB1, SNX4, BBS7, PRDM16, SWAP70, CFAP251, CREB1, CYFIP1, VSNL1, BLOC1S6, MYDGF, CCNB1, TENM3, TEKT4, THEM4, BCL2L15, KCNB1, TET2, ECPAS, FUNDC1, TRPV2, NADK, SPTBN1, GOLGA8Q, CAPN3, MRAP2, REST, TENT4A, RORB, LCP2, ZFP36L1, TNFRSF11A, CFTR, P2RY6, MAP9, HK2, HRAS, KDM4D, HMGCS1, LRP1, UCP2, CCN4, TTC36, RRN3, AUH, SMARCC1, SYT2, TNFAIP3, NPPA, PNPLA1, CXCL12, MED24, P2RX3, GAPDHS, OTOP1, CENPF, MFAP3, EPHB4, DUSP12, MAGED1, KCNN4, LYPLA1, TERF1, LGALS7B, FUS, PIK3R2, OR2AT4, KLHL40, RPL36A, ENPP1, TRDMT1, LILRA5, CRB2, RFWD3, POLD3, RNMT, SIPA1L1, PAXIP1, SEMA3F, CCL5, SLC9B2, PTH, CARD9, STT3B, RELA, IRS1, CHEK2, MVP, XKR8, CTRC, SMAD7, MAPRE1, ETV1, C3, NUP93, PDE8B, PIGC, MLLT3, TTR, CASZ1, TSKU, MT-ATP8, SLC2A5, KRT5, ERAS, LMNA, PLEKHA8, TOMM40L, CAMKV, GTF2F1, MAPK3, H3-3A, OSBPL7, LPAR1, HLA-C, SEMA5A, ITGA8, SNAI1, SLC35F1, PPP1CA, POU4F2, SHMT1, EGR2, SIRPA, TRPC4AP, SLC30A5, PMAIP1, HMGCR, GRK5, LPCAT1, CREBBP, CCNG1, UBB, ID2, TGFB1, TNKS, RHOA, HGS, MSX2, STK11, VKORC1, MMP3, CLEC2A, PTGER4, PARP9, CD93, RASAL1, THOC5, CXADR, HMGN1, SNAP47, NOD2, PCDH10, DVL3, CCND2, CLEC4E, INSYN2A, RARG, SLC8B1, SYT17, MAPK15, NME9, EID2, SH2B2, PRKCQ, NOS2, RPS6KB1, PABIR1, HLA-DPB1, HILPDA, KCNIP2, SEMA4A, INPP5F, SRF, ELP5, KIT, B3GNT5, HSPA1A, VSIR, NUP155, GRAPL, PAFAH1B1, DNTTIP2, DLG2, FUNDC2, ATP11B, HES6, CD68, IFNLR1, FSCN3, HS3ST6, IL33, EPPIN, DDX53, COX6A1
